Paper: PMC4959658 (part 3 of 4)
Source: Rummagene, which extracts columns of genes from supplementary tables. Genes are given as human symbols even where the study used another organism, and not in the table's order.

Column: mbo002162805sd2.xls-infLA4_after-DE_genes_in_L_amazonensis-infected_human_macrophages_relative_to_uninfected_controls_4_hpi_with_accounting_for_phagocytosis
Genes (2065): BAG3 CDC42EP2 CDC42SE2 TPRG1L SPAG5 UBE2H SERTAD1 LAMB1 MRPS27 TOGARAM2 ISCA2 BCAR3 USP33 RIC1 BTBD19 CFAP418 B3GNT5 FAM78A ZHX2 TM9SF2 OTUD4 OGA ZBTB7B C2orf76 LPAR2 MACIR SFPQ H1-0 USP51 ZBTB4 ZMYM1 SWSAP1 UBE3B ETS1 SEC14L1 ZNF181 FRS3 FOXK1 FAM156B UPF2 SSH2 POLM AKAP11 VANGL1 STX11 C10orf95 INKA2 TYW1 TNF DCHS1 ZNF135 RNF135 P2RY2 PTPN1 ZNF517 DCP2 PTGR3 ITGA2 BIRC3 IL7 HELZ PIP4P2 ADRB2 PIK3IP1 CHIC1 LDAH MAP2K3 CBY1 PSMD12 ZNF619 TMCC1 HMGA1 ZNF500 KBTBD7 ICAM4 ATAD3B IRGQ CHST12 KLF10 NEDD9 ZNF681 TRUB1 MED25 SLC33A1 KIF18A TSN PRPF40B TLR2 TGIF2 ZER1 TRIM62 SMAD1 SNX11 MBTD1 MAPK14 STX3 ZFTRAF1 ZFAND5 NSF MT1G INO80B TAF8 SIRPA ZNF510 MYLK4 DCAF7 TMEM127 TCEANC TAF7 MIDEAS LRRC32 ZNF121 E2F5 REPS1 AVPI1 RECQL5 ZNF879 UHMK1 COPG1 HSD17B1 SLC2A1 TRAIP SV2C USP18 CLIP2 ADGRG1 HPS4 KLHL21 RASL11A ACAP2 ORAI3 KLF7 SPIN4 IL6ST OXLD1 BAMBI ZNF503 TLR4 RHBDD1 EIF1AX GRB2 BLTP2 KDM5A SAP30BP CSF2 ANGEL1 PLD2 RGS12 COL5A3 AKAP12 PACRGL PBX4 FZD5 PFKP SDHA AP3M2 ANGPTL4 C5orf22 GPR75 ETV3L PMP22 FAM222B HSPBAP1 ATG13 OS9 ZC3H12C NOP16 MT1M MMP10 TRAFD1 MSC SLC25A20 LIPT1 ZNF491 DUSP6 KLHL22 TP53RK TSEN54 BHLHE40 SRBD1 MARF1 PPP3CC IL6 PDS5B EGLN3 VSTM4 ZNF396 ATG16L2 MAFF ARHGEF40 PEX3 SNAP29 SPTB TM9SF4 HERPUD1 TLE1 MRPL44 NFE2L1 NDST2 ZBED1 EXD2 HHEX ASB8 TLR1 DRC4 SKIC2 RAD9A EIF2AK1 TFPI2 TOPBP1 TLNRD1 MTRFR CCR7 PSMD11 GEMIN6 COQ9 RPS6KA3 TSNAX USP20 ERI2 ATP6AP1 CEP120 EVI5 TPP1 RELA ITGAX CKAP2 SNAP47 CC2D1A C17orf75 ZNF441 INSYN2A QSER1 ZNF563 NCS1 OSBPL11 ZNF800 GRK6 ANP32E TSPAN14 GLCE PDE4B MMS22L PDCD6 TBC1D13 ANGEL2 POLR1C GYG1 FBXO8 TET2 ZNF780A CBARP APH1A SGK3 CDC7 PLEK BCLAF1 ETV3 PHACTR2 TAFA3 DMXL2 UBTF TBKBP1 PLOD2 DEPDC7 NFKB1 USP40 PARP2 ORC5 DCP1B BOLA1 UFL1 TMEM94 CEP57 PLD3 NR2F6 SEH1L WRAP73 CHMP3 GCLM LAMA5 IRAK2 MEF2C KIAA0319L NACAD LRP12 MYO7B TTC7A ZNF429 C11orf96 TYRO3 E2F6 PLAGL1 HOMER1 DCBLD2 SPRY2 XRCC2 ARAP3 UBE2E1 SIRT3 METAP1 LDHAL6B CTDSP1 TP53 PIK3R5 COPS8 ZFP90 RASSF2 TICAM1 TONSL FANCF FRAT1 ZKSCAN7 GIPR ASCC1 TBX21 ZNF768 CCP110 JUNB CLEC17A SERPINB9 DHX29 PKN2 NSL1 COX18 RASSF8 NFXL1 BBS2 MBP YPEL2 USP12 SLC25A37 CDKN1B CTTNBP2 VPS13C USP21 LRRC57 MT1A STX6 TSC22D1 HES1 ITPRIP ABCF3 RXRA MR1 CLDND1 MKS1 RHOT1 FBXO42 BBS12 ARHGAP18 FOSL1 ZNF790 MIEF2 PHLDB1 STAMBP C1orf21 USP19 MARK3 CASP8 PRR12 ATP2B1 CCDC142 MFHAS1 SLC30A6 MYO10 NUP155 ZBTB47 CENPF DOP1A PCGF5 MYL5 AHRR GTF3C3 EAPP ZNF680 SASH3 FPGT CD55 ZDHHC18 C3orf52 PDIK1L MARCHF8 NUCKS1 PRSS27 DCLRE1A MAP3K8 RAD51D TMUB2 SLFN12 SUFU PLK4 BBS4 MATK MPP3 CCDC188 TMEM187 ZFP14 ZNF251 SRGAP1 SLC25A42 TOP2B FANCM PPIF PEG3 RNF214 PCM1 UNG JPT2 ALPK2 POLR3B NEDD1 MAMLD1 TRIM66 LNPK RNF44 GLTPD2 TRIM25 DDX28 AGAP9 ZNF43 SLF1 SPAST TNIP1 TAB1 ZIK1 TTC39C CRACDL SCML1 TRAF1 CMKLR1 TLR6 INPPL1 ADAM10 COL4A2 SGSH TGDS ZNF217 PELI1 SNAI3 PIM3 ZNF232 KIF2C NFATC1 SLC25A25 TM4SF19 PROK2 KAT14 ACTR3B ERAL1 HARS2 NOD1 RIPK2 EPRS1 PAFAH1B2 HMG20A NCKAP1L CYB5D1 GPAT4 TCEANC2 HAPSTR1 RAB36 DENND4B U2AF1 CRY1 SPOP ID2 SNX17 PLAGL2 KIF3B ATE1 ZDHHC7 CHTF8 DNAJC5 ZKSCAN4 RAB22A CDK19 BRAT1 WTAP CHRNB1 MOB2 RNF20 MAPK13 TRIB1 PCMT1 POLD3 IRF2BP1 ABL2 GDE1 THUMPD3 MOBP KBTBD6 VPS45 BLNK ASB13 ERCC1 CCDC77 ANKRD1 ZNF253 ICE2 ABR AKNA SLA REL RANGRF NUP37 NSD3 SKP2 TMEM158 COG6 B4GALT7 IRF2 DZANK1 NHSL3 DNAJC16 WDR76 NEDD4L CNOT10 AKAP10 IFNGR1 RAB11FIP2 LIN9 ZNF652 NUAK2 ZNF230 MXD1 GIGYF1 GASK1B FAM120B WDFY1 OSGIN1 CCNG2 KNSTRN SYNJ2 AASDHPPT ELAC2 SHANK1 FBXO33 PANX1 FZD2 KCTD12 NXN KIF21B GAL ZNF654 IFT70A ZNF227 DDX42 P4HB CIRBP MICALL1 NLRC4 ETAA1 H6PD TIAM1 VIPAS39 TSPOAP1 CHAF1A S100PBP GLI4 ZNF710 KIF20B CD58 ZNF697 NDUFS2 LRRFIP2 ATP1A1 RTL10 ACTR8 DDI2 BRD8 INTS6L DCAF12 HNRNPR ARFGAP2 UBE2D2 PAAF1 KIF11 CLHC1 BRD3 PAQR8 GOLGA1 PROX2 ZMYM2 KANSL1 AQP3 PLA2G4B RAD54B PTPRC STXBP4 KLHDC1 PRIMPOL CRBN GLS RRM2B EREG GLIS3 GMEB2 RGL2 DCAF8 FPR3 ZNF433 LMBR1L AP5S1 RHEB AARS1 ZNF418 ZNF445 SETX TIFAB EXOC1 ARHGAP25 SPOPL PIGB ERRFI1 EVA1B APOBR SDC4 XPC DUSP2 IP6K1 EXTL3 GPATCH11 MBNL2 PRUNE1 ZNF226 PHACTR1 CAPN1 TNFAIP8 NEU4 ARID4A TYSND1 LYL1 RBKS RBM12 CSF1 CISH HMGA2 ZBTB7A CDK5RAP1 MRPL16 GJC1 CEP192 JMJD6 SH3BP5L ZFP36L2 RFC1 UMODL1 PTP4A2 SMOX FLT1 CHML TGFBR2 BROX MICB ZC3H6 PUM2 CAMK1G C5orf58 PIK3R4 ZNF112 RANBP10 ZNF804A ATOSA HS3ST3B1 IL4R RWDD2A ARAP2 C2orf68 TXN RERE CEP76 CCDC51 TEF RCAN1 IFT38 NPIPB11 ADNP2 RNF2 CLK2 POC5 EDN1 COL7A1 RCOR3 SLC67A2 PDK4 GPRC5A ATR ORC2 SSR1 LSP1 PEX14 RCBTB2 LINGO3 ATAD2 CD300C INPP5B CAPS2 PPWD1 KTI12 ZFP30 MED24 ZFAND2A TMEM79 ZNF626 CLCN7 PPP1R3D DCUN1D3 CREBRF KDM6B TMEM209 ZNF273 MVB12B CDC37L1 SGMS2 NUP85 MEGF9 TCHH POU2F1 NIPAL1 ZNF529 CHD8 SEC24C NUMB ARRB1 ZNF225 ZNF813 WDR25 NRIP3 EEIG1 GOT1 ITPRIPL1 SETD7 TBC1D2 OCSTAMP SH3RF1 TOP1 RNF26 TATDN3 CPT1A MS4A7 CCL7 LRRC51 CCAR2 RNF31 CENPC ZCCHC9 IRF1 ZNF554 FAM8A1 KDM4D TAB3 ARHGAP30 PPARG DRGX TIGD2 PEX11B SLC25A35 SLC35F6 GFPT2 FLI1 NLRX1 SRSF2 DNAL4 PRXL2C GATA2 MTHFSD ACSL3 GINS1 YWHAQ PGPEP1 NELFCD PITPNM3 PIGM LSM14B ZNF671 INCENP IL1A NSD1 DNTTIP1 PRRC1 SCRN3 PPP2R5A MTHFD2L RPTOR CARD14 PTGS2 ZC3H12A IKZF1 TASOR DNAJC28 MDGA1 HAPLN3 MPC2 GBP2 AKR1C1 CXXC1 POLR2A ZNF519 IQSEC2 TBC1D10A C22orf23 ESPL1 STXBP2 GLE1 PXMP4 FBXO4 DLEU7 TSKU EVI5L CEBPD RIT1 TFCP2 ZNF875 ZMYM6 ZNF688 TXNRD1 FAM53B BMPR1A KDM2B RNF216 CDPF1 PPIL2 EIF2AK3 SACK1G USP30 CTC1 SLC22A5 UAP1 TBC1D31 MTM1 PYGB NDUFS1 AURKA TNRC6A IARS2 RNF38 JAK2 CEBPZOS MAFB MKNK1 TRIM65 BAHD1 POFUT3 IKZF4 TRIM16 SPHK2 BANP ZNF140 FKBPL NFKBIA MCM3 PTPRA DIPK1A TAF6L DCAF17 FSD1L RGCC PDSS1 SLC12A8 SLCO4A1 GPATCH1 CLBA1 FBXO30 FAM107B SAMHD1 FGFR1 SP1 DCAF6 PDK1 GRN SH3BP4 C18orf54 POP1 WNT1 PITPNB WIPI2 DHFR2 THAP2 RGS16 HPRT1 KLHL8 ZNF486 FNDC3A PTP4A1 RRAS2 VPS39 LPIN1 DGAT2 FAM117B DYNLT2B PNP ABHD18 GGA2 LRRC27 ZBED3 ARHGAP12 GGA3 PLK3 CDC42EP3 TOMM5 ARNT SUPT20H IKZF2 RAB42 ZNF665 CASKIN2 TRMT10C CDKN1A SMC6 MYEOV PRKAA1 KIF24 MAGEE1 RYBP PUS7L KCTD18 CMTR2 NBR1 UGDH SLC16A1 CTCF IL1B FAT2 ERCC5 CCDC6 ZBTB48 ARC TEX2 BEST1 AGGF1 UBE2G1 CD200R1 CTNND1 SLC35F2 UBAC2 NISCH ZNF684 CRADD ZBTB18 SWAP70 AMPD3 ATP5F1A ZBED5 NCOA2 KCNAB2 NUP214 PIM1 PHF12 UPP1 CDIN1 MSANTD3 PTCD2 PDCD4 RIN2 PPBP ZNF700 ARL4A NFKBID CMPK2 HCN2 TCHP ADAP2 LAMB3 MAP3K12 WDR41 PELO CRNKL1 THBS2 RHNO1 ARHGAP11A ETFBKMT DPYSL3 PPM1A ZNRF1 MRNIP NSMCE2 AMFR ALKBH4 GLG1 SLC2A3 BNIP3 POLR3A ZNF546 IFIT3 IFI16 EIF4EBP2 MTDH RBBP6 RBM41 PDGFA AMER1 DUSP5 ALAS1 WBP1L ERBB2 RNF24 PILRB NUTM2A NOCT STK17A ACTR2 KIAA0586 KRABD2 KLC1 PCIF1 ZNF564 CEP44 ZNF844 CYP2R1 SHPK SLC10A7 ADD1 DUS2 AP4B1 RXRB ALDH9A1 XPO1 EMP1 DBT CPEB3 OGFRL1 ZNF19 CNOT6L MED26 UBTD2 GLI3 OLFM2 ACOD1 ARFGAP3 STXBP3 CKB RARG ZNF221 ULK1 TMEM143 RTN4RL2 MT1X ABL1 SPAG9 RNF175 CHST7 MYC ACAD8 COLGALT1 CCDC14 MPZL1 ZNF138 ELOC BMI1 USP4 SCTR DUSP4 DNAH17 EML2 TSEN15 CCM2 MAFK GNAI2 GCNT4 PHOSPHO1 ZNF449 GPR3 SELENOK ZBTB2 TNRC6B HECTD3 GPR162 LRRC8C TPD52L2 MAP3K1 ZBTB17 SNX1 ASTL IL11 RASSF3 TMEM217 UGT8 OPN1SW ELOVL1 TIRAP STON2 MOAP1 FAM217B ZNF75D RHBDF1 SPIN2A SMARCAD1 MSH2 RFXAP LGALSL NUB1 ZMYM3 NIF3L1 GGA1 CDK20 NFATC3 ZNF148 PHLDA1 SLC9A4 ZNF839 CHMP4B SYVN1 EFTUD2 UBE2N PEAK3 NLRP12 AP2A2 RGL1 PTAFR ZNF786 ARRDC4 KMT5C NECTIN4 ZNF490 CFLAR GRK2 TP53INP2 SLC25A32 NANS MREG BTG2 DSTYK RETREG2 PRPF8 NOTCH1 FMNL1 AHR CPSF2 ANKFY1 SLAMF1 TGM3 TM4SF1 NTNG2 G3BP2 ZNF354C AKR1C2 ZNF512B RFX7 CCDC9B TTC8 GTF3C1 RIC8A COG7 ZNF33B ZNF143 DYNLT4 SORBS3 SFXN3 ZNF77 TMEM128 ATP2C1 SMAD6 FHOD1 TMEM138 ACVR2B SPCS3 CIAO1 COQ8B CEP164 PXDC1 SLFN13 NKX3-1 PCTP CNEP1R1 ARRDC2 MIS18BP1 SLC41A2 MAFA CDADC1 UBE2D1 UCN2 XRCC5 JAG1 LRIG1 FUT4 HMGB2 EIF4E HASPIN SLC16A5 ACSL5 HECA RUBCN FAM234B POLG2 NHSL2 NUDT11 NUDT6 ACTN2 MTA3 RBM47 IFT54 TACC1 APEX2 INO80C EGLN1 TTK MAN2A2 ZNF223 FAM124A IFFO1 FGF5 ZNF345 SNX6 RAP2B DHX32 DGKQ MYH3 GCNT1 RHOH TOX2 DEPP1 SACK1H THAP9 FAM171B LTB4R2 GIMAP1 KCNMB1 SMC2 F11R UNK ADO TPST1 TRAPPC11 TNFSF15 L3MBTL2 CLCF1 WDR91 STAT2 DGKZ SCARF1 PIAS3 CSRNP1 TNFSF14 RRAD RBL1 SNX30 C11orf24 ANKRA2 MANEA HADHA CSPG4 IL36G RHOBTB2 CD274 FCHO2 NUDCD3 AP1S3 ZNF518B ELOVL7 ACBD5 SMYD4 NF2 SPI1 CEP70 RPRD2 SCAMP2 PKNOX1 APBA3 MRPS16 TNC CHSY1 GPBP1L1 ZNF571 SCAF4 ZSCAN5A SMG6 MOB3C ST3GAL5 SMCO4 TTC5 PLCD1 ZNF607 SLC35B4 PELP1 ACSL4 ZNF780B MIMS1 YLPM1 NUF2 USF1 RETREG3 AASDH IPO5 C12orf76 NECAB3 RNF19A RCN1 KCNK13 DCLRE1C IL1RN THAP8 TREM1 EMILIN1 DAPP1 ADCY7 SMARCC2 CLDN7 ZNF763 POLI TMED8 MMP1 CENPU CEP162 RB1 MPV17L2 MTIF2 LPAR6 IRAK4 SMS PSKH1 ZSCAN30 ABHD11 ZKSCAN3 ZFP3 HEY1 BTG1 MSANTD4 PARG SBK3 SEPSECS ARHGAP1 KAT2B SNX8 KIAA0513 ATRIP ITGAV MTMR9 TRIM8 ATG9A PNPLA8 RTN4IP1 ZXDB HNRNPUL1 MAP3K20 KBTBD3 SNX2 PPP1CC SERPINE2 FSIP2 PIP4K2A RIN1 PPP6R2 EVI2B ZNF311 SUOX CCDC125 HCAR2 UPB1 ANKRD10 SMG8 TRERF1 BMP2 ATL3 SOCS3 S1PR1 MTHFR C6orf89 SPATA7 TNFRSF12A RAD52 FOXN2 KDM3B MBD6 ZFAND4 GOLPH3L STAT6 SETDB2 FERMT2 LRRC25 SYT6 NIPAL4 ZNF616 C6orf120 CTDSP2 CCNG1 GCNT2 PMEPA1 KLHDC3 SPNS2 BTBD7 MERTK EIF6 ZNF213 PASK CRLF2 CDC16 KIF21A MGAT1 GOPC NUP133 EGR3 STARD8 ARHGAP21 AP2M1 RMND5B RHOC SGO2 DHX57 TNS3 EHD1 BAALC CCRL2 TEX14 GZF1 CYTIP NANP HEATR5B ZNF597 PSTK HMGN4 CNOT4 ABHD12 PPP1R14C NCSTN AREG RNF220 SAP130 EID2B CFAP184 ZNF609 STK36 HILPDA BCL7B MCM4 TTC31 TARS2 FOXJ2 CALHM2 GABPB1 PLPP6 B3GALT4 DOK3 CENPE PYGO2 KANK1 GPAT3 CAMTA1 CLPX MMP19 PAQR4 MNMIP1 DOK1 PHF3 S1PR3 GNL3 SIMC1 DENND4C KLHL18 PTPN9 CASP10 WDR24 TNIP3 TMEM65 MED20 UBN2 ZNF248 HMGCL STARD13 SASS6 RAB11FIP1 IK ZNF561 PIK3CG PPP2R5C ZNF740 ZNF287 CCL20 PAFAH2 NMNAT1 PLCXD1 COPS7A LY6K ZNF331 MIA2 ANKZF1 ZNF816 ZNF585B INPP4A C5orf34 CPT2 GAPT PARP16 RRM2 PPP2R2D ARHGAP35 PRKCI GFOD1 GEM BNIP2 KLHL41 DVL1 SLC2A11 RUNDC1 NUTM2B FOSB RTKN2 MSRB1 ZNF347 ZNF689 STPG1 INHBA COG2 IL10RA PSD4 EZH2 BORCS6 TNFSF9 PTPN18 GCKR CC2D2B CDCA4 EEF1A2 LMLN SCG5 MRPL32 COG8 FUT1 AMACR CNOT8 ZNF48 ZNF420 AK4 ZNF133 PIK3CB SERTAD2 USP22 VAPB PHF21A RPA1 ZBTB12 SGSM1 ZNF568 BARD1 ZSCAN2 LRCH1 EEF2KMT CMTM1 ZNF747 GNAI1 MT1F TEP1 ZNF93 RELCH PARP4 SIN3A ARHGAP19 PEX11A F2RL2 SAXO6 PRKD2 CXCL3 RALBP1 SUV39H2 SOWAHC CNR2 ICAM1 PHETA1 FANCB SNN SLC25A46 BAG4 FZD3 MCM7 CETN3 ARL6 FAM131A GADD45G TCAF1 FBXL20 ZFP69 WNK1 KNL1 OSBPL2 ADTRP HEYL DOCK8 FGD3 XIRP1 SNX20 ZNF799 NPAT TRAPPC13 CYBC1 IQCE TMEM120B DET1 TMEM170B KLHL24 MT2A XPO7 PIK3R1 DNTTIP2 MTBP BACH1 DNAJC2 PDLIM4 MT1H MAEA TGFB1 RUFY1 ADM ZNF623 USP1 LAMP1 TEX10 ZNF18 GPR65 PHACTR4 MAP2K1 HPS3 CAB39 PTRH2 TRIM26 TOP3B ZNF174 LBH MFSD2A C14orf93 RFC4 XRCC1 TMED10 SIPA1 PCNX3 TRIP10 LCA5 EMD GIMAP2 FNDC4 CCDC66 NCAPD3 ZC3H14 ZBTB14 MYO5C UBR7 GAL3ST2 MAP4K5 CXCL5 DTWD1 ASTE1 GPR132 VAT1 ENG FBXL4 MT1E SF3B2 DNAJA4 MOB3A PTTG1IP STAT5B NIP7 PGBD1 DOT1L RMND5A CXCL1 ENTPD7 ZMAT3 PBX2 RBMXL1 RFLNB FRA10AC1 DOCK5 TLCD3A TNIP2 UBXN2B PDGFB ZNF724 IER5L WIPF1 N4BP3 SNX9 ARID1A ALKBH8 ANKMY1 KHDRBS3 ZSCAN16 NELFB MGME1 QRICH1 PATZ1 KBTBD8 RBBP8 STIM2 FAM120C ECT2 SLC43A3 TOMM34 CNNM2 EGR2 NT5E GID4 INTS4 KMT5A UXS1 TNFRSF18 KLF5 TMEM203 ENO2 ITPR3 RDH5 DNAH14 GPR157 ANKS1A LOC400499 NECAP2 EID3 TBC1D9B MAT2B FAAP24 FAM50B SLFN11 HERC2 TP53INP1 UBE4B RHOU ZNF837 ARMC7 RNF145 ZBTB44 ALG10 SRPK2 SP3 GAB1 GGT1 EEF2K TGFBRAP1 ELP3 LDB1 ZCCHC2 ARL5B COQ8A L3MBTL1 PHF6 DSC2 WDR81 VPS33B SERPINE1 TRAPPC12 GADD45A ANKRD42 KCTD1 MAPK1 EXOC3 IL18 ST3GAL6 NADK FASTKD2 G0S2 GPAM ECE1 IL16 APCDD1L NCK2 ZNF606 TNRC18 TNFAIP3 ATP6V0A1 ZNF555 RFX8 TLDC2 ANXA1 RTF1 ASH2L COL8A2 NME6 C1QTNF1 NEIL1 BYSL KCNK5 PRMT6 THEMIS2 ANKRD13A HIVEP2 CCNA1 CDCA8 DBR1 SEPTIN10 TMEM273 EFNA1 ARMCX5 GMPS FAM161B ZNF189 PPM1E MRM2 ZBTB3 FAM111A SPHK1 DOK2 FRAT2 TCP11L2 KITLG MYO1F FAM13A SH3BP2 RIN3 SMAD7 ZNF821 REC8 FKBP15 TMEM88 LCLAT1 NUDT12 BAZ1A LCP2 GEMIN4 R3HDM2 KLHDC2 STX1A TTL MARS1 TRPS1 RBM15 BORA L3MBTL3 CASP2 GOLGB1 GREM1 COPS7B AP3M1 ZFP64 ARHGAP27 BMF GMEB1 MIA3 MBD4 SEC61A1 HIC1 STARD3NL SNX27 LCAT KCNJ11 CHST15 AGO2 SOX13 SMTN FAM76A CACUL1 CACNA1G CDKN2C RANBP6 MAP2K4 BCL2A1 PEX12 AEN B4GALT5 SLC8B1 ACTMAP SEC24D ABCC9 CARD6 MTMR4 GIT2 TMEM41A KCNE3 ERCC3 DDX23 ZRSR2 OSGIN2 GTF3C5 DCAF4 RCSD1 SLC25A33 NIPSNAP3B SPTBN4 ATMIN SLC7A5 CIAO3 ENTR1 TMEM86A CLCN4 CHAD PER2 DESI1 ZNF835 TENT4A ZNF106 ABTB2 ZNF501 UBR2 WASHC4 DGCR2 C16orf86 ANKRD13D LRRC8D GANAB DDX20 ID1 CDC40 SCYL3 SRSF7 SPRED2 RHOF MACO1 ZYG11B LIF TRPC4AP NAA50 ZNF785 PPP1R15B CSK CARD8 LRRC8B SACS MAP3K2 ABHD15 GPBP1 BRWD1 GPC1 TBL1XR1 SNRNP200 TTC23 ZNF430 ZNF70 BUB1 LIPH SPAG1 CILP2 IWS1 RAB3D INPP1 ERLIN2 HLX OSGEPL1 F3 TOR2A PRKAR1A ZFC3H1 PRKAG2 DTL RNF144B DNAJB5 ZNF446 ANKRD37 ZFP36L1 SGPP2 ZNF45 ABHD10 GRK3 TMIGD3 DDB1 NACC2 ETS2 RAD17 SLC9A6 ASPHD2 RILPL2 BEND3 PEX1 RASAL1 LIPT2 ZNF280D ZNF627 MCM2 PRKCH NCAPD2 KIAA0930 ST3GAL4 ARHGEF2 ARMC1 ZNF419 CKS2 PMS2 JADE2 NRIP2 TMEM63B ZNF639 TK2 PLEKHH3 PURB GPSM1 DYRK1B MAST3 TMEM268 TRIM2 INKA1 NADK2 RREB1 COXFA4L3 ADPRS MLYCD ZDHHC3 SLX4 DCSTAMP DNAJC13 DSE ACKR3 IFT70B ZNF443 TIAL1 CARMIL3 SMAD2 TCF20 PLCL2 CSF1R DAGLB QKI POC1B SYK TNFRSF9 IRF7 PTK2B KDM4A SPSB1 SLC2A14 CALCRL RABGEF1 PSME3IP1 ZNF184 ZNF362 CYTH4 ARMC8 DCAF5 FHL2 PGS1 CALM2 KNOP1 NFYA MYRF YRDC OXA1L RNASEL LRRC8A RAB9A RIPOR3 ERLEC1 ITGA5 HTT STX12 SLC16A13 CILK1 IL36RN PLAUR RAB6A RCBTB1 HIVEP3 SLC35E2B WWP2 C15orf61 HEATR3 YEATS4 IGF2BP2 SDAD1 PCMTD2 PLEKHO2 NOA1 NARS1 SOCS1 GARNL3 MRPL53 FUNDC2 GPR107 CBX4 SEPHS2 ZNF544 ATAD5 TRIM68 AFTPH GLCCI1 STRN3 EPB41L3 TUBGCP3 CHD9 EEPD1 VPS37B

Column: mbo002162805sd2.xls-infLA4_after-Unnamed_1
Genes (2058): SCML1 TATDN3 CEP164 CFLAR JAK2 ZFAND5 RRAD TASOR RAB36 ZNF253 FBXL20 ERLIN2 GGA2 CNOT6L VPS33B MLYCD ZNF354C UPB1 ZBED5 GRB2 ZNF800 FAM234B STK36 TXN MCM7 RASAL1 ALG10 SLCO4A1 RMND5B FUT4 MAGEE1 SPRED2 CDK19 USP22 JUNB RIN2 AP1S3 TNRC6A SAXO6 IL1B DEPP1 STX1A DDX23 ZNF362 IPO5 AKAP12 KAT2B RFLNB DUSP6 SNX6 GPR132 COPS8 PCTP NLRC4 SPAST TRUB1 ARMCX5 PHETA1 CSK ULK1 POLI DCSTAMP NUF2 SDC4 HPRT1 RETREG2 ZNF724 PELO CFAP418 ARMC1 NUB1 SMG6 DLEU7 RFC1 LCP2 KCTD18 ZC3H12A DNAJC13 RNF44 ABL2 TLNRD1 CLCF1 RIPOR3 BMPR1A EIF1AX SPAG5 ARHGAP27 TNFRSF18 GATA2 MAP3K1 CAPN1 THAP8 FMNL1 PPWD1 PAAF1 ZC3H6 ATAD3B ZBED1 ZNF138 ZC3H12C DCLRE1C AHR MTDH THAP9 COG8 MANEA MTRFR C5orf34 FKBPL TGFBR2 ITGA2 STAT2 KITLG SMS SBK3 SNN ZFP14 TMEM268 UGDH TSC22D1 NECAB3 ATMIN RASSF8 NFYA VPS37B SDAD1 TSPOAP1 GOT1 ARHGEF40 IFNGR1 RERE NSMCE2 CRNKL1 KLF10 MRPL44 MOBP IL36G USP1 TIRAP KIAA0586 PARP4 KDM6B TAB1 TOP3B RBL1 S1PR1 C5orf22 ZNF623 COL8A2 TACC1 SGO2 ELOC ECE1 TRAFD1 ZNF835 RELA ZNF213 GAPT RPA1 TIAM1 RAD17 ABHD10 RHBDF1 ITGA5 MR1 SERPINE2 TBC1D9B FNDC3A PPP2R2D GFOD1 WDFY1 GLG1 RAD54B MCM2 PLAGL1 U2AF1 EAPP ZNF446 PDCD4 BARD1 MRM2 DCAF7 ETV3 FUT1 FAM120B KCTD12 ASB8 USP18 NFATC3 ZFAND4 EXD2 PDIK1L CSF1 ZSCAN5A ATP6V0A1 ZNF273 NSL1 KLHDC2 GIMAP1 ERI2 ANGPTL4 FRAT2 PIK3IP1 DET1 TSEN15 CASKIN2 ZBTB17 ABHD11 TMEM88 MED26 RRM2B SFXN3 NUMB DCAF12 NIPAL4 SGPP2 MTHFSD USP33 ZNF626 ZNF226 TEX14 PER2 RHOF ARMC7 INTS4 INO80C TBC1D10A NUCKS1 PPP1R15B ERCC1 RHOU NADK2 RANGRF CLDND1 MS4A7 GMEB2 LIPT1 ZNF665 TGFBRAP1 LIN9 PBX4 STARD3NL IFI16 CALM2 C2orf68 HHEX SNAI3 TMEM41A TMED8 TOGARAM2 PEX11A TRIM26 OSGIN1 COL5A3 ANKRD1 MIA3 MPP3 CCM2 PRXL2C RABGEF1 ASB13 POFUT3 C1orf21 ST3GAL4 TP53INP2 PXDC1 ACAD8 NFATC1 MCM3 DNAJB5 ALAS1 CEP57 TBKBP1 TM9SF2 RAB6A PIGM GPRC5A ARRDC2 KANK1 ORC2 PRMT6 SLF1 B4GALT5 ACTN2 CCDC14 ITGAV ZXDB PTTG1IP PHACTR2 ZNF174 ANKRD13A KIF11 ZNF449 ADGRG1 BCAR3 IL16 TRAPPC11 TTC7A G0S2 PTRH2 CCDC125 C22orf23 IFT38 RYBP SEC24C ZNF221 COX18 SH3BP5L PEX14 SCG5 IRGQ TIFAB FHL2 SLC25A20 ZFP30 CNEP1R1 TCHP XPC LPAR6 CILK1 ZNF500 ICE2 AEN CLIP2 GRN TAF8 TFCP2 XRCC1 HEYL CHML SEC24D BTG1 RHBDD1 MIS18BP1 MMS22L EIF4EBP2 PTPN1 RNF145 PHF12 ZDHHC3 AMFR NADK TCAF1 CASP2 CDK5RAP1 ZNF790 KDM3B RETREG3 DCP1B NSF ACKR3 OCSTAMP BAHD1 PDGFB ORC5 CEP120 HMGA2 NLRP12 LDHAL6B FAM124A FAM217B CYBC1 ZNF609 C17orf75 GFPT2 ZNF347 ARHGAP11B SPI1 SMOX NR2F6 LDAH SUPT20H SEPHS2 SAP130 PPM1E ZNF121 RUBCN EIF2AK1 TRIM66 F2RL2 SLC35B4 ZNF571 DEPDC7 ATG16L2 COL7A1 UCN2 EHD1 ZNF799 RWDD2A ZNF396 PPP6R2 NF2 IQSEC2 ZNF501 CEP70 AP2M1 SYVN1 SOX13 TPD52L2 RXRB RBM15 COG6 TMEM79 EREG CCNG2 GLIS3 DTL FGF5 GIT2 HAPLN3 CYP2R1 ZNF654 NUTM2B EID3 PTGR3 FPR3 KBTBD7 E2F5 ZNF345 DDX42 NUP37 GANAB LRRC8C ANKS1A BLNK UBXN2B ADNP2 LNPK SOWAHC ZNF225 KLHDC1 POC5 ZYG11B BRAT1 UBN2 TMEM128 ZNF689 ZNF503 FOSB TMEM94 NCS1 L3MBTL1 SHPK TMEM273 CTDSP1 CMPK2 IFFO1 ARHGAP35 DSE SERTAD2 MT1X MBTD1 KDM4D SNX1 HERC2 CAPS2 LAMB3 DESI1 AK4 MPZL1 RB1 CEP44 PASK ZNF680 ZNF311 DDI2 SLFN12 BAMBI CKAP2 GEMIN6 ASPHD2 OTUD4 ZNF597 LCLAT1 MPV17L2 NCK2 HSD17B1 MEF2C GLI3 CDKN1A ELOVL1 SNX8 DCUN1D3 DMXL2 MREG PAFAH2 MTBP CNNM2 FERMT2 MRPS16 KIF2C BAZ1A RGL1 PFKP ORAI3 ERCC5 PIK3R4 PSKH1 GCLM MIEF2 CIAO3 AP4B1 UBE2G1 MFHAS1 ATOSA SYNJ2 APOBR RGL2 NISCH ACSL4 GID4 C16orf86 ZNF585B NFKBID RCAN1 RXRA SF3B2 CARMIL3 CHTF8 OSBPL2 TRIB1 INPP5B MAFF RTN4IP1 RBBP6 MBP BACH1 MYLK4 ERRFI1 PLK4 GZF1 NECTIN4 ACOD1 ELOVL7 DCP2 TRIM62 KLHL8 SLC25A35 CHRNB1 NUAK2 ZFC3H1 RPTOR PLAUR C1QTNF1 NT5E CD300C MBD6 ELP3 HECTD3 DNAJC28 RPRD2 RBM47 RFX7 TLE1 PNPLA8 ABHD15 SACK1G RAB42 ZNF606 ZNF785 TRIM25 CHAD COQ8A NUDT12 FAM53B STXBP3 SLC35F6 DAGLB ZNF652 PLA2G4B TYSND1 RFC4 TPRG1L RNF24 CBX4 ZFP69 KRABD2 ATL3 GPBP1 PRICKLE4 PHACTR1 CDCA4 DHX57 STAT5B INKA1 LAMA5 KIAA0319L GLE1 RPS6KA3 CC2D2B PAQR8 CEBPZOS AKR1C1 LRRFIP2 SNX30 CCDC66 SLC41A2 FAM107B TMEM170B ASTE1 TRAPPC13 PHF21A KCNAB2 KLF7 ITPRIP VIPAS39 ZDHHC7 IQCE ERAL1 PXMP4 KDM4A AKAP11 LMLN PEX1 NACAD ARL5B ARHGAP11A CEP76 ZNF844 TMEM127 NMNAT1 CHST12 TP53RK IL7 PARP2 MT2A LPAR2 MNMIP1 HNRNPUL1 EMP1 USP51 FGD3 AQP3 EXOC1 XPO7 TMEM120B RAD51D NDUFS1 ADRB2 SERTAD1 ZNF433 ZNF148 RIN3 IK PHACTR4 ATAD5 WASHC4 PDS5B VANGL1 CDC7 ZNF441 QSER1 TENT4A ARMC8 CHAF1A SLA GPR107 NTNG2 MSANTD3 AKNA ADO RREB1 TTK ANKRD37 FCHO2 SLC16A13 SLC10A7 ARID4A ZNF639 ARAP3 STX6 RNF220 ZNF837 SP1 FGFR1 SLC30A6 PTCD2 NDST2 EEF2KMT RNF38 COL4A2 TRAPPC12 TYW1 RGCC SMARCC2 GPATCH1 METAP1 ZNF280D VSTM4 ARHGAP12 H1-0 HEATR3 TRIM2 PCMTD2 EGLN1 PLEKHO2 EID2B BEST1 AFTPH EPRS1 GPR75 SACS ZNF106 GDE1 FZD5 GLTPD2 TNFAIP8 MAN2A2 RTKN2 HASPIN ATP5F1A VAT1 IRAK4 PURB C11orf96 TEX2 TRERF1 GEM GPR3 ZSCAN30 ZBTB7B CRACDL ZNF816 HELZ COPS7A SSH2 UBAC2 CREBRF DCAF8 SMG8 ZHX2 RNASEL KLHL21 TNFAIP3 ZNF518B TM4SF1 TSEN54 AARS1 CNOT10 UBE2N RRM2 RFX8 ANKRD13D HMGB2 TBC1D7 BIRC3 BMP2 PDK4 SETDB2 SPHK1 CTTNBP2 NPIPB11 MPC2 GGA1 WBP1L SLC67A2 RTL10 SGSH BROX IFT70A THBS2 TOMM5 CCNA1 ZFP3 MTA3 PSD4 ZKSCAN7 HAPSTR1 RAD9A XRCC5 GLI4 ABCF3 CTCF S1PR3 TLR6 C6orf120 CNOT4 ALDH9A1 KLC1 SWAP70 DNAH17 NSD1 BBS2 CIAO1 TRAIP OGA ITPR3 STK17A FBXO8 MT1H NIF3L1 LRRC27 TIAL1 KCNMB1 BAG4 CDADC1 RIPK2 ABTB2 MICALL1 GADD45G MGAT1 BTG2 OSGEPL1 RDH5 DDX20 SMAD6 ARHGAP21 HOMER1 SRPK2 NUTM2A GGA3 ZNF429 IRF7 CEP192 IL1A ZNF780B TTC5 FBXO33 PGS1 BNIP2 ZRSR2 SLFN11 SEC14L1 CDK20 KLHDC3 NIPSNAP3B MIMS1 BYSL PPP3CC SPNS2 MED25 PIP4P2 RALBP1 BCL2A1 KNSTRN PIK3CG ZNF512B TLR1 NUP214 HNRNPR PEG3 IL18 MRNIP SMAD7 EXTL3 XRCC2 ZCCHC2 PHLDB1 UPF2 IRF1 ALPK2 ZNF700 CDC42SE2 ZNF18 ZNF251 SPIN2A PMEPA1 SIRT3 SGK3 TGIF2 RHOBTB2 GOLGA1 HCN2 GAB1 SCRN3 PEX12 PRIMPOL TCEANC LGALSL NRIP3 PLD2 FAM8A1 SPAG1 TSNAX CDC42EP2 GOPC SPOPL WTAP COG2 CDC16 B3GNT5 HMG20A LYL1 SLC25A42 ZNF786 HMGCL TK2 PAFAH1B2 SCTR MYO5C SNX2 IFIT3 BRD8 N4BP3 IFT54 EEPD1 WDR76 KNOP1 HES1 EMD ZNF688 ZBTB48 NOTCH1 SGMS2 ZNF875 TBL1XR1 BTBD8 GLCCI1 CALCRL SOCS1 HLX LIPT2 STX11 ZBTB18 SRGAP1 CAMTA1 ERBB2 ARC PANX1 MAFA SCYL3 RECQL5 FUNDC2 DOK1 TCP11L2 ENTPD7 CCDC142 MYC PELI1 PLEK FSD1L PHF6 SMC2 PTK2B ABHD18 ZBTB12 IWS1 ZNF223 GREM1 ZFTRAF1 TNF PDGFA DGAT2 NBR1 SLC25A37 ZNF697 CLDN7 SLC16A5 BOLA1 AGGF1 GARNL3 ZBTB4 RBBP8 ZNRF1 PEX11B USP20 LOC102724197 STARD13 DNTTIP1 RASSF3 UBE2H FPGT TMCC1 ZNF627 KCNE3 FAM78A IER5L MAP2K4 INO80B MSANTD4 ZNF287 SIRPA TET2 ZNF419 CDC42EP3 WDR91 HARS2 ZNF490 ADD1 CMKLR1 RBM41 KCTD1 SLC33A1 PDSS1 MAST3 AURKA C2orf76 FBXO42 RNF216 KIF24 GPR157 RILPL2 CBY1 RHOT1 TGFB1 FAT2 GAL GOLPH3L TFPI2 EVA1B NANP CHMP4B CIRBP PIM3 IL6ST MTHFD2L FBXO30 PRKCH ZNF554 FBXO4 KBTBD3 MMP10 RNF175 MAT2B NEDD9 KLHL22 B4GALT7 YEATS4 SDHA CCDC6 ANP32E FLI1 TEP1 TMUB2 ANGEL2 PRRC1 G3BP2 TCEANC2 EML2 PPP1CC MICB NEU4 ZBTB44 TM9SF4 MED20 FKBP15 DZANK1 CDKN2C MAPK13 MTHFR CLHC1 ZMYM6 ZNF43 OSBPL11 RNF19A PITPNM3 ZNF821 DHFR2 ETAA1 HIVEP2 PTGS2 ZNF135 CSF1R NEIL1 CD274 SASH3 ASCC1 ETV3L CCL7 ICAM1 ZNF544 SLC2A11 KNL1 BANP DNAH14 B3GALT4 PKNOX1 AP2A2 MT1E RNF31 SNX27 GEMIN4 CCAR2 MSRB1 ICAM4 FHOD1 COXFA4L3 ZNF555 CMTM1 CXCL1 CYTH4 QRICH1 BORA RIT1 FBXL4 IL1RN HMGN4 RANBP10 ZNF879 FAM50B RARG HPS4 TMEM209 ANKFY1 SRSF7 ZNF710 MOB2 FOSL1 TNS3 NUDT11 CBARP TXNRD1 PTPRA MERTK UHMK1 PTP4A1 PCIF1 ZNF517 SOCS3 NAA50 EFTUD2 NHSL3 OGFRL1 EGR2 JAG1 DBR1 MAEA INCENP CLCN4 EMILIN1 ENTR1 RAD52 CDIN1 SPTBN4 ZNF564 ZNF48 SLC2A14 TNRC6B TSN ZNF804A TRIM8 ARNT NCSTN MRPL32 ARRDC4 ZNF740 CD55 IL36RN KCNJ11 RCN1 ETS2 CLEC17A PCMT1 NCAPD3 CRY1 MAP2K3 POC1B TLDC2 P2RY2 ABL1 MYEOV TREM1 ZNF331 EIF2AK3 TPP1 CPSF2 MAP3K8 RTF1 TOP1 XPO1 DUSP5 C14orf93 ATE1 SUFU ASTL AASDH ZNF684 SLAMF1 SLC9A6 AP3M1 USP21 LRRC8A PTPRC CENPE NELFCD CALHM2 RIC1 MRPL53 PEAK3 ZNF681 C12orf76 CARD6 TNFSF14 PRKAG2 ZNF143 DNAJC2 LAMP1 PLCL2 PLAGL2 MARF1 ZBTB47 TYRO3 NUDCD3 EIF6 MSC CNOT8 GADD45A MGME1 AMPD3 MEGF9 TNIP2 CILP2 SUV39H2 TOR2A C10orf95 ATR CCR7 RNF214 INTS6L SPIN4 CD58 ACVR2B ZBED3 RNF2 PARP16 GIGYF1 ATP2C1 ZNF491 PSME3IP1 PRUNE1 RRAS2 FAM222B HEATR5B HIVEP3 RFXAP SCAMP2 RAB11FIP1 SNRNP200 CDPF1 KDM2B PIM1 GNAI1 DNAL4 POLR1C NFE2L1 RGS12 GINS1 EVI5L ZNF45 KCNK5 TNRC18 UFL1 ZNF93 EEF2K CENPU DOT1L GTF3C1 SGSM1 ADTRP TEX10 FAM156B ZNF813 CASP8 NUP133 MT1F RCBTB2 CCDC51 TTC39C SETD7 COG7 PUS7L GJC1 ZNF486 QKI SLFN13 CPEB3 ZFP36L1 PNP LRRC25 PPP1R3D SNX11 TRAF1 TRIM65 ERCC3 ZNF768 PSMD12 MAP2K1 MAPK1 CCDC9B CYB5D1 NCAPD2 CAB39 CHIC1 TTC23 CLPX ARHGEF2 SLC16A1 PPBP TBC1D31 BMF DGKQ GRK2 TARS2 LY6K BMI1 GASK1B MAMLD1 AP5S1 VPS39 HS3ST3B1 RMND5A CASP10 TMEM63B JMJD6 FZD2 ZNF217 ARFGAP3 MOAP1 LPIN1 CPT1A POU2F1 TP53 CHSY1 VPS45 PMS2 PBX2 EEIG1 ATG13 TNFSF15 LTB4R2 CEBPD POLD3 MXD1 GPR162 PRPF40B GMEB1 ITPRIPL1 MCM4 NCKAP1L FAM76A SERPINE1 BRWD1 MYO10 LSP1 LINGO3 ARHGAP18 POP1 PHF3 CYTIP PILRB ZMYM2 LRRC8D NACC2 DNAJC5 RELCH MYH3 GRK6 NUP155 CARD8 PELP1 KIF21A ARAP2 ZMAT3 GIPR KIAA0513 ESPL1 UBE2E1 NRIP2 KLHL41 ADAM10 SPHK2 ARHGAP19 ANKRA2 L3MBTL3 PUM2 PRKAA1 ZNF561 NIP7 ADAP2 ZNF420 TMEM65 ZNF75D ST3GAL6 BRD3 PHLDA1 MYL5 ARRB1 SEC61A1 WIPI2 AVPI1 DDB1 MMP19 UAP1 NDUFS2 UNG EEF1A2 MTM1 YLPM1 CD200R1 ZNF418 C5orf58 DGCR2 PLK3 TBX21 CRLF2 PCM1 AGO2 ARFGAP2 ZFAND2A STIM2 PKN2 NSD3 KIF18A SKP2 NOCT ZKSCAN3 ATP1A1 ZNF568 RAB3D PSMD11 TM4SF19 SACK1H IL10RA UBE2D2 APH1A SMTN AREG AP3M2 SRSF2 PARG SMCO4 DRC4 C3orf52 ATAD2 CEP162 AHRR ADPRS THAP2 PGBD1 DSC2 PSTK YRDC SLX4 SETX ENO2 ZNF227 SLC2A3 RHOH MATK THUMPD3 NOA1 CFAP206 THEMIS2 KLF5 PPARG CLBA1 ZKSCAN4 DNAJA4 E2F6 ABCC9 RASL11A MARK3 REL DPYSL3 SMAD1 PDCD6 PGPEP1 PEX3 SYT6 MRPS27 CCNG1 EDN1 ANKZF1 EPB41L3 P4HB TSKU ZSCAN16 TCF20 OPN1SW CAMK1G FRA10AC1 RHEB PTPN18 HSPBAP1 SLC35F2 IRF2 ETFBKMT GOLGB1 INPP4A JADE2 KIF3B DHX32 TCHH MTMR4 CCL20 MKNK1 DCAF17 UBR2 IRF2BP1 CHD8 MYRF KLHL18 KLHL24 BAALC FRS3 DYRK1B ZFP64 SP3 NIPAL1 IRAK2 NEDD1 SLC2A1 TMEM217 DUSP2 PAQR4 FAM111A FAM120C ITGAX H6PD UPP1 RUFY1 ETS1 FANCF STARD8 MAFK CXCL3 ZMYM1 RBKS FOXN2 OS9 PPM1A ZNF33B CPT2 IGF2BP2 SPSB1 C18orf54 ZNF19 FAAP24 HCAR2 CC2D1A APCDD1L ZSCAN2 REC8 ACAP2 TNFSF9 LRRC57 ATP6AP1 FASTKD2 EGLN3 FRAT1 ACTR2 MSH2 ZNF140 GIMAP2 ZNF546 CSF2 F11R APBA3 SLC7A5 SNX9 SEH1L POLR2A SIN3A NELFB ACTMAP IL11 UBE2D1 NLRX1 XIRP1 CHD9 ARHGAP25 PRKCI RHNO1 SUOX IL4R DBT POLR3B ELAC2 USP4 TPST1 TTL ADM REPS1 OXA1L SSR1 TNFRSF9 GPAM ACBD5 SEPSECS IP6K1 MED24 FNDC4 SKIC2 HIC1 TMEM158 SPAG9 ZNF112 ZBTB3 ZER1 TBC1D2 CLK2 ZNF184 CKS2 COPS7B BORCS6 SLC25A32 MOB3C HTT PITPNB SPRY2 ZNF747 CKB PPP2R5C CTNND1 MOB3A SLC8B1 CDC40 NFKB1 LRTOMT TONSL SCAF4 SNAP29 LBH SNX17 PPP1R14C STPG1 RNF144B GPR65 NEDD4L DOK2 BAG3 PTPN9 GRK3 CRADD DCAF5 ANKRD42 ARID1A PRKAR1A ZMYM3 FSIP2 ZNF181 CCRL2 DCAF6 GMPS TIGD2 POLG2 MMP1 ATG9A GLCE LRRC32 UBR7 CDCA8 NUP85 FANCM ZFP90 MRPL16 BTBD19 KMT5A LMBR1L TEF LRIG1 TTC31 DENND4C AASDHPPT GCNT1 KDM5A ZNF563 FAM171B TMEM143 SCARF1 FAM117B INPP1 ZFP36L2 TAB3 ZNF232 CSRNP1 ANXA1 RGS16 SNX20 UNK PLOD2 YWHAQ WDR24 PLPP6 ZNF230 MDGA1 DYNLT2B OXLD1 MT1G CACNA1G SLC43A3 TRPS1 NKX3-1 DIPK1A STAMBP ADCY7 ATRIP ALKBH8 ZNF839 WRAP73 COLGALT1 SLC25A33 CRBN SPCS3 ZBTB14 DOCK8 PRR12 NFKBIA CACUL1 PIAS3 OLFM2 OSGIN2 DDX28 CLCN7 NARS1 NXN DAPP1 ZNF248 IKZF4 IKZF2 IARS2 PTP4A2 STX3 SERPINB9 CETN3 UBE3B RASSF2 LRCH1 GCNT2 WIPF1 ANGEL1 GABPB1 POLM SPOP KIAA0930 GPC1 ZNF189 AKAP10 KBTBD8 PPIF TGM3 CARD14 TRIM68 POLR3A NOP16 HMGA1 ANKMY1 TSPAN14 BNIP3 SH3RF1 STON2 PIK3R1 STXBP2 TAF6L EGR3 GPATCH11 GCKR ID2 USP40 SH3BP2 CHST7 DTWD1 RNF26 GGT1 LRRC8B PIP4K2A LSM14B PIK3CB ZNF510 NHSL2 PCGF5 BBS12 SLC25A25 SMYD4 PYGO2 MBNL2 ZNF133 ZNF763 DCLRE1A RUNDC1 SLC12A8 LIPH PIK3R5 SYK BLTP2 SMAD2 SMARCAD1 FAM131A TLCD3A TMEM203 DNTTIP2 ALKBH4 CHST15 ZNF529 ZBTB2 DYNLT4 MIDEAS SLC22A5 DRGX GPAT4 KANSL1 BCLAF1 SAMHD1 GAL3ST2 CSPG4 TNIP3 PLD3 ACSL3 SRBD1 TRMT10C GNAI2 TP53INP1 APEX2 EZH2 USP30 MAFB MAP4K5 GYG1 ASH2L PLCXD1 KMT5C ANKRD10 PPP2R5A MAP3K12 DCAF4 DVL1 CXCL5 SORBS3 RCSD1 RNF135 FLT1 BCL7B PRKD2 HPS3 GBP2 RAB11FIP2 CTC1 CXXC1 LCAT RHOC GTF3C5 NUDT6 MVB12B GPSM1 PYGB SPTB UBTD2 DOCK5 RBMXL1 RANBP6 ACTR3B DGKZ DHX29 SPATA7 KBTBD6 PTAFR WNK1 ATP2B1 ISCA2 LAMB1 TMEM187 PRPF8 MT1M USP19 CENPF ZNF780A DUSP4 STX12 PACRGL CCDC77 IKZF1 EVI2B AMACR WWP2 TRPC4AP ABHD12 PPIL2 BEND3 TOMM34 CDKN1B DUS2 RAP2B COQ8B INPPL1 TUBGCP3 HADHA S100PBP YPEL2 ZNF616 UGT8 DCBLD2 SAP30BP UBTF AKR1C2 KCNK13 UBE4B SMC6 PROX2 ENG COQ9 NCOA2 RBM12 SIMC1 EFNA1 ERLEC1 FZD3 TMEM86A ZDHHC18 GPBP1L1 TTC8 TBC1D13 MTMR9 CFAP184 TRIM16 PLCD1 SV2C KHDRBS3 PDK1 INKA2 SNAP47 TNFRSF12A CMTR2 MTIF2 CISH TRIP10 ZNF607 ACSL5 PHOSPHO1 BBS4 SASS6 HEY1 LIF FANCB RIC8A RIN1 MT1A MKS1 SLC25A46 NANS ZNF519 ZNF443 NPAT ARHGAP30 C6orf89 LRP12 SIPA1 RAB22A HERPUD1 ACTR8 MAPK14 MAP3K2 TOP2B PDE4B CENPC ZNF671 C11orf24 L3MBTL2 ZNF77 WDR41 RCOR3 GTF3C3 PIGB TOX2 UMODL1 FOXJ2 ZNF445 STXBP4 MBD4 DENND4B HILPDA MIA2 MYO1F WNT1 SWSAP1 RNF20 EXOC3 ZNF430 TLR4 SHANK1 CTDSP2 DCHS1 WDR81 STAT6 NFXL1 TAFA3 PCNX3 WDR25 TAF7 RTN4RL2 TMEM138 AMER1 TICAM1 UXS1 PRSS27 BHLHE40 CNR2 MACIR SLC9A4 SLC35E2B IL6 USP12 INSYN2A RCBTB1 DOP1A FOXK1 ZC3H14 NECAP2 ECT2 STRN3 ARL6 KTI12 ZNF70 LDB1 INHBA FAM161B BUB1 DSTYK PROK2 CDC37L1 F3 GNL3 KIF20B GCNT4 TLR2 ZBTB7A TMED10 ADORA3 NOD1 ABR CHMP3 ZIK1 ARHGAP1 SH3BP4 KIF21B LCA5 ZNF619 RAB9A GLS EVI5 PATZ1 TNC C15orf61 ARL4A NME6 MYO7B USF1 COPG1 ST3GAL5 PMP22 SFPQ TGDS FAM13A ZCCHC9 MACO1 VAPB CCP110 DOK3 TNIP1 PLEKHH3 R3HDM2 VPS13C HECA PDLIM4 TOPBP1 BTBD7 DNAJC16 MFSD2A EIF4E
